Paper: PMC9667650
Gene lists read by software from the paper's tables and supplementary files (Rummagene). Names were converted to human gene symbols, whatever the organism studied; row order is not kept.

Column: 12891_2022_Article_5916.nxml--Gene
Caption: based on the mRNA sequences obtained from the NCBI database, as shown in Table **1**  Gene primersβ-CateninWnt1LRP5ALPCOL1A1BMP2OCNRunx2RANKLOPGβ-actin
Genes (6): TNFSF11, TNFRSF11B, BMP2, COL1A1, LRP5, BGLAP
